Paper: PMC9420977
Source: Rummagene, which extracts columns of genes from supplementary tables. Genes are given as human symbols even where the study used another organism, and not in the table's order.

Column: Table_1.xlsx-TableS1-Supplementary_Table_1_Summary_of_13_cuproptosis_related_genes
Caption: extracted from the previous study (6), and the details of genes were shown in **Supplementary Table 1**  Click here for additional data file
Genes (13): ATP7A ATP7B DBT DLAT DLD DLST FDX1 GCSH LIAS LIPT1 PDHA1 PDHB SLC31A1

Column: Table_1.xlsx-Table_S3-Unnamed_1
Caption: extracted from the previous study (6), and the details of genes were shown in **Supplementary Table 1**  Click here for additional data file
Genes (5): DRAXIN EPCIP ITPRID2 MAP3K1 MOXD1

Column: Table_1.xlsx-Table_S9-Supplementary_Table_9_Correlations_between_the_expression_of_ICGs_and_CRG_score
Caption: extracted from the previous study (6), and the details of genes were shown in **Supplementary Table 1**  Click here for additional data file
Genes (62): ADORA2A BTLA BTN2A1 BTN2A2 BTN3A1 BTNL9 CD160 CD226 CD27 CD274 CD276 CD28 CD40 CD40LG CD47 CD70 CD80 CD86 CD96 CEACAM1 CTLA4 HAVCR2 HLA-A HLA-B HLA-C HLA-DMA HLA-DMB HLA-DOA HLA-DOB HLA-DPA1 HLA-DPB1 HLA-DQA1 HLA-DQB1 HLA-DRA HLA-DRB1 HLA-DRB5 HLA-E HLA-F HLA-G ICOS ICOSLG IDO1 KIR2DL1 KIR2DL3 KIR2DL4 KIR2DS4 KIR3DL1 KIR3DL2 LAG3 LGALS9 PDCD1 PDCD1LG2 PVR SIRPA TDO2 TIGIT TNFRSF14 TNFRSF18 TNFRSF4 TNFRSF9 TNFSF14 TNFSF18

Column: fimmu-13-933973.nxml--Gene
Caption: revealed that three prognostic CRGs (FDX1, GCSH, and ATP7B) were independent prognostic factors ( **Table 1**)  Table 1. Multivariate Cox regression analysis of 10 cuproptosis-related genes associated with overall survival in lower-grade glioma patientsFDX1LIPT1DLDDBTGCSHDLATSLC31A1ATP7AATP7B
Genes (9): ATP7A ATP7B DBT DLAT DLD FDX1 GCSH LIPT1 SLC31A1
